Source: Rummagene, which extracts columns of genes from supplementary tables. Genes are given as human symbols even where the study used another organism, and not in the table's order.

Genes (17): FNBP1L, HIPK1, WSB2, ECPAS, POU2F1, CDK19, CYTH3, POGZ, AREL1, GNS, USP54, KMT2C, DCAF7, GALNT7, RCC2, SCD, CTTN
Column: bjc2015300a.nxml--Symbol
Caption: In this study, we sorted these candidate genes in order of GEO expression data (**Table 3**)  Downregulated genes in miR-221/222 transfectants and upregulated genes in the GEO databaseKIAA0368USP54GALNT7DCAF7RCC2CDK19MLL3KIAA0317FNBP1LWSB2SCDCTTNPOU2F1HIPK1CYTH3POGZGNS

Paper: PMC4651127
